Gene lists read by software from the paper's tables and supplementary files (Rummagene). Names were converted to human gene symbols, whatever the organism studied; row order is not kept.

Genes (7): PTEN, CDC25A, TJP1, IL6, ICAM1, MRC1, IL1B
Column: iovs-66-6-35.nxml-Table-Gene

Paper: PMC12165261
